Source: Rummagene, which extracts columns of genes from supplementary tables. Genes are given as human symbols even where the study used another organism, and not in the table's order.

Genes (6): DAZL, DDX4, DMC1, STRA8, ZP3, GAPDH
Column: 1477-7827-10-108.nxml--Primer
Caption: 30 cycles as follows: denaturation at 94°C for 30 seconds, annealing at 57°C for **1**  Primer sequences and the conditions of RT-PCRGAPDHC-KITDAZLVASAZP3DMC1SCP3STRA8

Paper: PMC3599708
